Paper: PMC2829078
Source: Rummagene, which extracts columns of genes from supplementary tables. Genes are given as human symbols even where the study used another organism, and not in the table's order.

Column: pone.0009443.s001.xls-Sheet1-Ensembl_Accession_Code
Caption: elements. This resulted in a data-set of 274 genes, denoted the RpZRE3-promoter-274 data-set (see **Table S1**)  RpZRE3-promoter-274 data-set: A table of genes which contain a RpZRE3 core element in the 500 bp promoter region.(0.05 MB XLS)  Click here for additional data file
Genes (221): DHX30, E2F5, CHORDC1, PALM, GZF1, DHRS1, SERBP1, SYNE2, TSLIG1, CYC1, METTL16, MTMR3, CAMK2G, GINS2, CADM2, TRIM68, TRPC1, RCSD1, PLEKHJ1, TIPE1, STIL, CRISPLD1, MS4A10, KIF15, SF3A2, ARHGEF28, TTC14, BAIAP2, AIRIM, LLGL2, NKAP, BAG5, LMO4, MAP3K7, IRF2BP1, PRKD1, SLC25A19, GRHPR, TADA3, CORO7-PAM16, LINS1, LRRC41, TMUB1, GGT7, FUBP1, EIF3CL, SMIM30, CDCP1, FTSJ1, UBE2F, ABHD11, JAK1, FAIM2, GAK, FBXL16, NCAM2, PNMA8A, HSPBAP1, TOP2B, TM9SF1, DIP2A, ULBP1, PACC1, ZNF511, UBC, CCT6B, IGFBP2, MED13L, CEP57, PIGP, NME1-NME2, RAVER2, BPTF, NUCB2, STAU2, OSBPL2, TMUB2, COL25A1, SDF2L1, SPRY4, UGT8, AIFM1, MED1, MAD2L1, RNF121, PXDC1, C12orf57, STK25, IFI27L2, PPP1R12A, MMAA, CSTF3, SLC2A11, EXTL3, SMG5, CAPN2, SNX17, CEP350, PCBP3, KIAA0319, ZNF141, CCDC181, MEGF10, UPK3A, STK10, MTOR, AUNIP, RS1, UHRF2, LCMT1, CRLS1, MNAT1, PAGE5, CEP250, SPOCK3, VPS33A, SEC14L1, POU2F3, NOL6, NT5E, LMAN2, KIF1B, NLRP11, ZNF3, TMEM79, MDGA2, RPLP0, SERPINB2, PIGT, PRMT7, SPTY2D1, ZFP30, ALG10B, GNG7, CDK11A, UQCRB, MNT, GPRASP1, CAVIN3, ZNF687, GDF5, DNAJB6, ZNF768, PYCR2, UBAP1, HDAC2, MDN1, DNAAF5, LSM3, SMARCD2, METTL18, JAK2, FZD3, GDPD3, TAF7, ZNF813, MCHR2, TAF6L, KCNA4, EIF4B, RBBP4, CCDC125, HPGD, STRIP2, MBNL3, DGKQ, METTL25, GDF9, VPS29, LLGL1, TBX15, BCL2L11, TMEM144, EIF4G2, EMC9, UQCRH, SNX1, WDR43, MRPL2, NCLN, CDC50A, FAM76B, PEX2, CCDC77, PPP1R3D, DRAM2, RBM4, F2R, AP1S3, RAD9B, TAF5L, CDO1, TRIM71, EIF3C, NAPB, BTBD6, TAOK1, ASB7, SNN, MEAF6, MEIG1, DUSP6, DTNBP1, MBD4, CYB5D1, HAUS8, PTGES3, INTS14, DNTTIP2, DBF4B, HECTD1, GOLM2, KDM4A, BAMBI, MN1, ENTPD7, GTF2A2, ZNF155, ZNF581, POGLUT2, ZNF622

Column: pone.0009443.s001.xls-Sheet1-Gene_Name_HGNC
Genes (221): GDF5, PLEKHJ1, PACC1, UQCRH, LMAN2, CCDC181, ZNF622, MNAT1, CADM2, VPS33A, HSPBAP1, AP1S3, E2F5, CSTF3, RS1, METTL18, UQCRB, UBE2F, MMAA, UBAP1, PPP1R3D, CAPN2, ZNF511, SEC14L1, LLGL2, ZNF687, MBD4, DNAJB6, ZNF155, KIF15, MDN1, SNX1, CDO1, TRPC1, RBBP4, LCMT1, ZNF141, BTBD6, MED1, HPGD, STK25, KIAA0319, PXDC1, CAVIN3, TMUB2, POGLUT2, SNN, RNF121, STAU2, CEP57, ABHD11, DTNBP1, TRIM68, TAOK1, ZNF3, ENTPD7, SF3A2, TMEM79, TMEM144, LRRC41, TADA3, MBNL3, STK10, MEIG1, GGT7, MAP3K7, OSBPL2, STRIP2, MTMR3, NUDT3, NCAM2, GAK, SPOCK3, TSLIG1, BAMBI, POU2F3, GDPD3, SLC2A11, NUCB2, KIF1B, GTF2A2, MN1, H2AC18, EIF3C, LSM3, EIF3CL, TMUB1, GRHPR, TRIM71, RAVER2, TOP2B, SNX17, CHORDC1, ZNF768, PRMT7, UBA52, F2R, FAM76B, RAD9B, WDR43, DNAAF5, TIPE1, FUBP1, METTL16, FBXL16, EIF4B, NLRP11, SLC25A53, TTC14, SYNE2, MED13L, SMARCD2, MAD2L1, CDK11A, SLC25A19, H2AC19, GOLM2, PPP1R12A, UGT8, BAIAP2, PCBP3, GPRASP1, MDGA2, DGKQ, CEP250, ZNF813, CDCP1, CORO7, MRPL2, IRF2BP1, PYCR2, DNTTIP2, BCL2L11, PAGE5, ZNF581, EXTL3, CRLS1, MEAF6, SMG5, EIF4G2, TM9SF1, TAF5L, PIGP, SDF2L1, LINS1, ALG10B, FTSJ1, LLGL1, IGFBP2, KCNA4, MEGF10, FAIM2, DHRS1, CCDC77, PALM, DIP2A, MNT, DBF4B, AIFM1, MS4A10, STIL, CYB5D1, BAG5, VPS29, SERBP1, KDM4A, TAF6L, LMO4, GDF9, PNMA8A, NT5E, CEP350, CRISPLD1, MTOR, INTS14, CCT6B, CCDC125, PIGT, PEX2, SPTY2D1, CAMK2G, RCSD1, JAK2, DRAM2, COA8, AUNIP, ASB7, RPLP0, UHRF2, ULBP1, AIRIM, MCHR2, IFI27L2, SPRY4, METTL25, PRKD1, SERPINB2, FZD3, NAPB, HECTD1, GINS2, C12orf57, NOL6, DHX30, PTGES3, DUSP6, TAF7, NCLN, NME2, CDC50A, RBM4, CYC1, GZF1, TBX15, HDAC2, JAK1, UPK3A, ZFP30, COL25A1, EMC9, NKAP
